Paper: PMC7852320
Gene lists read by software from the paper's tables and supplementary files (Rummagene). Names were converted to human gene symbols, whatever the organism studied; row order is not kept.

Column: mmc1.docx-0-Gene
Caption: units were determined as 2−ΔΔCt. Genes of interest and utilized primers are presented in **Supplementary Table 1**  Supplementary Table 1Primer sequences used for real-time qPCR
Genes (10): GAPDH, KDR, ERBB2, MMP14, EGFR, HPSE, MMP9, TIMP2, MMP7, TIMP1
